Gene lists read by software from the paper's tables and supplementary files (Rummagene). Names were converted to human gene symbols, whatever the organism studied; row order is not kept.

Genes (10): APBA1, CCDC190, CD99, ELFN2, NLGN4X, NRXN1, NXPH3, PIEZO2, SLC38A11, TLR4
Column: 13402_2021_619_MOESM4_ESM.xlsx-AF3_TS1-Unnamed_1
Caption: and confirmed at the protein level by ICC of cytospins (Additional file 3, Table **S1**)  (XLSX 13 kb)

Genes (10): CLIC4, COL12A1, COL6A1, COL6A2, COL6A3, FBN1, IGFBP4, ITGB1, LGALS1, LRP1
Column: 13402_2021_Article_619.nxml--Gene_name_and_protein_product
Caption: and subcellular localisation of neurexin-1 (100%, cytoplasmic and nuclear expression, H-score = 212 ± **3**)  Differentially expressed genes in patient-derived primary ES and ES-CSCs that are associated with outcomes, including neurexin-1Percentage of positive tumoursEFSDifferentially expressed genes comparing patient-derived paired ES and ES-CSCs (from top 50 genes for fold change and adjusted p value following DeSeq2)ELFN2NRXN1PIEZO2SLC38A11TLR4Neurexin-1 binding partners (identified from the literature)NLGN4XNXPH3

Genes (5): LRRC32, PIEZO2, PIK3IP1, SLC1A3, TLR4
Column: 13402_2021_Article_619.nxml--Gene

Genes (8): EFS, ELFN2, NLGN4X, NRXN1, NXPH3, PIEZO2, SLC38A11, TLR4
Column: 13402_2021_Article_619.nxml--Target_gene_identification_method

Genes (14): ADGRG2, ADRA1D, CACNA1H, CCK, CDH23, FGFR1, IGF2, ITM2A, KCNN1, LINGO1, POSTN, PTGER3, SLC24A3, UTS2
Column: 13402_2021_619_MOESM8_ESM.xlsx-AF7_TS4-Unnamed_1
Caption: which we predict will be part of the ES surfaceome (Additional file 7, Table **S4**)  (XLSX 12 kb)

Paper: PMC8516792
